Paper: PMC11464533
Source: Rummagene, which extracts columns of genes from supplementary tables. Genes are given as human symbols even where the study used another organism, and not in the table's order.

Column: 41467_2024_53131_MOESM4_ESM.xlsx-Supplementary_Data_9-Supplementary_Data_9_TF_binding_motifs_disruptted_by_puQTLs
Genes (157): ARID3A, ARNT2, ATF6, BACH1, BHLHE41, BMAL1, CDC5L, CEBPA, CEBPB, CEBPG, CREB1, CTCF, E2F3, E2F6, EBF1, EGR1, EGR2, EGR4, ELF1, ELF5, ENO1, ESR1, ETS2, ETV7, FOSL2, FOXA1, FOXA2, FOXD1, FOXO4, FUBP1, GABPA, GATA5, GFI1B, GLI1, GLI2, GLI3, GLIS3, HES1, HEY2, HIC1, HINFP, HIVEP1, HNF1A, HNF1B, HOXA10, HOXB7, HOXB8, HOXC6, HOXC8, HOXD10, INSM1, IRF5, KLF1, KLF15, KLF3, KLF4, KLF8, MAFA, MAFK, MAZ, MBD2, MECOM, MLXIPL, MYOD1, NEUROD1, NFAT5, NFATC2, NFE2, NFE2L2, NFKB1, NFYB, NFYC, NHLH1, NKX3-1, NR0B1, NR1H2, NR2C1, NR2C2, NR2F1, NR2F6, NR3C1, NR3C2, ONECUT1, ONECUT2, OTX2, PAX5, PBX2, PITX2, PLAG1, PLAGL1, POU1F1, POU2F1, POU2F2, POU3F1, POU3F2, POU5F1, PPARA, PPARD, PROP1, PURA, RARA, RARB, RARG, REL, RELA, REST, RFX1, RFX2, RORA, RREB1, RXRB, SMAD1, SMAD3, SOX17, SP1, SP2, SP3, SP4, SPI1, SREBF1, SREBF2, TBX2, TCF12, TCF4, TFAP2A, TFAP2B, TFAP2C, TFAP2D, TFAP4, TFCP2, TGIF1, THRA, THRB, TLX1, TP53, TP63, TP73, TWIST1, USF1, USF2, VDR, WT1, XBP1, YBX1, ZBTB18, ZBTB33, ZBTB4, ZBTB6, ZBTB7A, ZBTB7B, ZFX, ZIC3, ZNF143, ZNF148, ZNF219, ZNF350, ZNF589

Column: 41467_2024_53131_MOESM4_ESM.xlsx-Supplementary_Data_11-Unnamed_1
Genes (339): ABHD2, ABHD8, ACCS, ACD, ACO2, ACSS2, ACTG1, ACTN4, ADCY3, ADH5, ADORA3, ADSS1, AGAP4, AGBL5, AHI1, ALG14, ALPK2, AMMECR1, AMN1, ANAPC10, ANGPTL4, ANKRD36, ANO1, ANO6, ARHGAP26, ARL6IP4, ASB1, ATAD3C, ATP6V0A1, AXL, BACE2, BANF1, BAX, BCO2, BLM, BRI3, BTBD19, BUD23, C1QTNF6, C1orf167, C4B, C9orf72, CAPG, CAPZA1, CC2D1B, CCDC57, CCDC66, CCDC92, CCHCR1, CCNB1IP1, CCND1, CCT2, CCT7, CCT8, CCZ1B, CD46, CDIP1, CDPF1, CETP, CFL1, CFLAR, CHAF1A, CIMAP1B, CKB, CLEC2D, CLIC1, CLPS, CMKLR1, CNTNAP3B, COA8, COASY, COBL, COL6A1, COQ8A, COX17, CPNE1, CPNE7, CREB3L1, CST3, CXXC5, CYB5R3, CYP4V2, DAGLB, DCST1, DEAF1, DEGS2, DHFR2, DHX40, DKKL1, DMPK, DNHD1, DOK7, DPY30, DROSHA, DYNC1LI1, ECE2, EFNA1, EIF3C, EPHA10, EPS8L2, ERICH6B, ESPN, FAM174A, FAM228B, FAM89A, FAS, FCGR2C, FGFRL1, FOLH1, FUNDC1, GARIN5A, GATB, GGT6, GIMAP5, GLI4, GLMP, GMPR, GNA12, GOSR2, GPAT2, GPATCH2L, GPN1, GPNMB, GPR137, GPR146, GSTP1, GTF3A, GTPBP10, HACD4, HLA-B, HLA-C, HLA-DPA1, HLA-DQB1, HOXB2, HS3ST4, HSD17B12, HYAL1, IFITM2, IFT122, IFT46, IGHMBP2, IRAG1, IRF5, ITIH4, JMY, JOSD1, KANSL1, KCNIP3, KCTD9, KIF1B, KLHL7, KMT5A, KYAT3, LGALS9B, LHFPL6, LILRB2, LITAF, LMAN1L, LMBR1L, LONRF3, LRRC43, LRRFIP2, LTA4H, LZTFL1, MAP1LC3A, MAP3K8, MAPDA, MARCHF5, MARK3, MBD4, MCM6, METRNL, MFF, MISFA, MOGS, MRPL38, MUC20, MUS81, MYL12B, MYO5A, NAA38, NADSYN1, NDUFAB1, NEGR1, NFKB1, NIBAN1, NIPAL2, NMRAL1, NPEPL1, NPIPB6, NR1H3, NT5DC2, NUCKS1, OMG, OSBPL2, OSCP1, P4HA2, PAG1, PAH, PER1, PHLDB1, PHYHD1, PIGC, PIGU, PILRB, PLA2R1, PLEC, PLEKHG5, PLTP, PMS2, PNKD, PNMT, POLA2, PPIL3, PPM1F, PPP1R14B, PRELID1, PREP, PRIM1, PRMT7, PSMB1, PSMG2, PSMG4, PSTK, PTF1A, PTTG1, PVRIG, RAB11FIP4, RAB5A, RAB5C, RABEP1, RAC1, RASIP1, RBM6, RER1, RETNLB, RGS14, RHOG, RIF1, RIMKLB, RNASET2, RNF130, RPAP1, RPSA, RSRC2, RSRP1, SCAMP3, SCARB2, SCP2, SDF4, SDHC, SEPTIN6, SERPINB6, SETD4, SEZ6L2, SFXN4, SH3TC2, SH3YL1, SHISA5, SIPA1, SIRAL2, SIRPB1, SLC12A7, SLC16A3, SLC20A2, SLC2A3, SLC2A8, SLC39A13, SLC39A4, SLC3A2, SLC43A2, SLC68A1, SMG5, SNRNP27, SNRPC, SNU13, SNX10, SPART, SPPL2A, ST20-MTHFS, ST7L, STAT6, STK32B, STON1-GTF2A1L, SUGP1, SUOX, TBC1D8, TECR, TEX29, TGIF1, TIFA, TLE5, TM7SF3, TMBIM1, TMC4, TMEM106A, TMEM165, TMEM176A, TMEM263, TMEM273, TMEM80, TNFAIP8, TNFRSF14, TNFRSF1A, TNFSF14, TPGS2, TPSAB1, TRABD, TRAF3IP3, TRIP6, TRMT61B, TRPT1, TSPAN10, TSPAN14, TSPAN3, TTC19, TUBA8, UBE2I, UFD1, ULK3, UQCC5, VEGFB, VHL, VPS13A, VXN, WSB1, YWHAQ, ZBTB4, ZC3H12C, ZFAND2A, ZNF212, ZNF391, ZNF559, ZNF567, ZNF568, ZNF589, ZNF639, ZNF683, ZSCAN31
